Paper: PMC5834868
Gene lists read by software from the paper's tables and supplementary files (Rummagene). Names were converted to human gene symbols, whatever the organism studied; row order is not kept.

Column: 12885_2018_Article_4161.nxml--Up-stream_Gene
Caption: coding frameshift in this TIC (Fig. 1 and Additional file 1: Figure S1; Table **4**)  Selected chimeras (10 out of 87 total) identified in three LC samples subjected to transcriptomic analysisLAMTOR4NUP214RPS6MARCKSSMOXPTHLHIPO9UBE3COAS3LGALSLUCN2POLR2CBCAS2NAPRT1CCBL2MRPL24LGALS9CSKOR1NUDT16L1FAAHJAG2SCO2
Genes (21): MAP2K5 CDC14B COL7A1 DENND2C BAIAP2L1 CST3 NSUN4 HDGF ALAD ARHGAP8 PPP2R1A EEF1D ASXL1 GBP3 COQ9 MGRN1 C2CD3 CIMAP1B HSD17B4 NUDT14 KMT2E

Column: 12885_2018_Article_4161.nxml--Down-stream_Gene
Genes (22): FAAH RPS6 LGALS9C SKOR1 MARCKS SCO2 LAMTOR4 MRPL24 POLR2C OAS3 KYAT3 SMOX IPO9 BCAS2 UBE3C PTHLH NUP214 UCN2 NAPRT LGALSL NUDT16L1 JAG2
